Paper: PMC10987549 (part 8 of 13)
Gene lists read by software from the paper's tables and supplementary files (Rummagene). Names were converted to human gene symbols, whatever the organism studied; row order is not kept.

Column: 41467_2024_46540_MOESM7_ESM.xlsx-FB3-gene_1
Genes (849): BTG2 STMP1 RGCC COX4I1 RSPO4 CIAO2B ANAPC11 FKBP9 NRN1 EIF6 NDUFS8 FIS1 FHL3 ARF4 S100A13 SLIT3 CAPZA2 PDCD2 KTN1 NTRK2 C3 SRPX RNF181 COL6A6 LDHA MYH9 SERPING1 YWHAH SYPL1 EGR1 CCND1 SARAF MRPL14 UROS ELAVL1 IL16 JUNB C11orf96 TMEM165 AP2S1 PPL MGAT1 PPDPF MAP3K8 VPS29 MICOS10 RAC1 POSTN CLIC1 JTB HP1BP3 HEBP2 DNAJC1 C15orf61 EVA1B NOVA1 PHLDA1 RDH14 CSRP2 MYL12A UBE2J2 QSOX1 EPHX1 CDH13 SDF2L1 HSBP1 ABHD12 ZFP36L1 CXCL3 RBX1 LMNA NPC2 TMEM167A AP1S2 SH3BGRL3 TIMP3 FKBP1A ARL6IP4 SIGMAR1 PAIP1 CCNL2 HERC2 MSRB2 RAB13 CXCL14 NIFK ANGPTL1 NAAA SFRP2 RGS16 POMP GFRA1 STAT3 ITM2B PROS1 SSC5D METTL9 TVP23B CALU GADD45G IDH2 RELB VASN POLDIP2 COX5A DHRS7 C1QTNF2 FAM50A NDUFA11 SRRM1 TCF12 RRBP1 ANXA5 ACTG1 DIRAS3 WDR83OS COL1A2 TMBIM4 RNF130 CDKN1A FBLN2 JMJD1C COL18A1 EFR3A MGST3 IGFBP4 EIF3M SPTBN1 ACAA1 S100A16 EBPL SH3PXD2B PLXDC1 ID1 THY1 MYL12B COX7B IL6ST FNTA BACE2 THBS2 TNC PPIA ACAP2 PSMB1 H2AZ2 MT1F CAMK1 JAK1 BCL7C C5orf24 CHRAC1 A4GALT VAT1 TMEM208 SEMA3C MMP1 MRPL17 PALLD PRXL2C CHCHD10 ETHE1 YBX1 PEBP1 MRPS26 SLC25A39 COX6B1 CTHRC1 CCDC85B GAS6 CNIH1 CPE DNM1 NFKBIZ ZFP36 GLG1 RNF145 ATP6V0C TGFBR2 TNFRSF11B GREM2 RHOB NUTF2 PTGES C1QBP SURF1 NEDD8 EFEMP1 OSR1 CD248 SSPN MRPS34 TYMP CADM1 MGP WTAP KLHDC2 FCGRT IGFBP2 TIMP1 ADAMTS1 SFRP1 MFAP4 PGLS SSU72 ZBTB16 SNX9 CCL19 SVIL SAP18 PCDHGC3 FAM174C HIGD2A PARVA SNU13 NOP10 ASPH DKK3 TBCA CERCAM FUCA2 PCBP2 NKD1 CD82 NTAN1 THBS1 CNIH4 MRC2 NSD3 YBX3 CTSZ AK3 TMEM45A ASS1 MTCH1 REEP3 TNFRSF12A JUN DYNLL1 CLTB SEC61G SRSF9 LSM3 SEC61B UBA52 FST HIGD1A SQSTM1 RCN2 OLFM2 ARF5 VPS28 GUK1 DST UBE2A TXN RAB11A TGFBR3 BGN SH3BP5 PLBD2 ACKR4 PTOV1 IFI6 S100A3 PPM1G PLEC PAMR1 SPPL2A STRAP NFIX C1QTNF1 TMSB4X N4BP2L2 COL5A2 CIMAP1B F5 HSP90AB1 AGPAT2 SEM1 ANGPTL4 CCL8 ZNF503 ST3GAL4 CYP7B1 TMEM160 TMEM50A SBSN SPAG9 PSIP1 DPT HSPD1 CDIPT GALNT16 INHBA UQCRFS1 HAPLN3 ZNF580 FBLN5 EMP3 PIK3R1 IFNGR2 CCDC50 SUB1 RAN DDR2 CKAP4 FBLN1 CAV1 ERH SPARCL1 ISCU H1-4 TPPP3 TUBA1A SLBP TUBB2A SPRY1 CRIP2 ATP6V0E1 MPG DCTN1 CTSL ITGB1 KLF4 RALY TMEM14C CFD NDUFAF8 FAU NTN1 TMEM176B MYDGF BTF3 MORF4L2 HIF1A DCLK1 VAMP5 GLUD1 GCSH NAP1L1 TSC22D3 SPARC GTF2E2 PSME2 TSC22D1 CSTB F13A1 LEPR GAS7 FUOM WNT5A INPP1 LTBP4 RBM17 CYC1 TOMM6 PLTP PSMA2 CD55 ZYX SLC44A1 LTBR KLF9 MCUR1 SCARB2 UXT GNPTG CAPG HLA-F MZT2A DUSP1 IGFBP7 TNFAIP6 TPM4 HEXB CTSK MFGE8 CD59 COX7A2L ARPC3 LAPTM4A NDFIP1 KLF3 MT1M DYNC1H1 CREG1 CD302 UBXN4 TMED2 FDX1 PTPRS H4C3 H3-3B ACVRL1 EEF1D RECK MYH10 NFKBIA BOC CLDN11 IL4I1 WWTR1 TXNDC17 ACADVL PSMA4 RNF7 TFDP2 MMP2 CRELD2 CALD1 MMP24OS IFITM3 SUMO1 RANBP1 HMCN1 REV3L APLP2 C1QTNF6 LSM14A ETS2 MEST SF3B6 SLC25A1 LRRN4CL ATP5MC2 EGFR EDNRA CRABP2 LARP6 PRDX6 ZDHHC24 CRTAP SVEP1 AHNAK CXCL2 NENF CXCL12 IL15RA COL3A1 PTGDS TMSB10 FLNA HMGB1 PPP1CC MPST DAZAP2 OSR2 CPXM1 PPP2CA TMEM176A PSMB4 TGFBI ANXA11 NR4A1 SUPT4H1 IFITM1 CLU HEBP1 SMARCB1 DDHD2 ATP5MC3 SNX3 ENO1 PRRC2B TSPAN3 NR4A2 B2M LAMB1 ALDOA PHPT1 LGALS3 MMP23B LAMTOR4 MYO1B GTF2IRD2B CTSF CIB1 ENTPD1 EEA1 METTL26 HSPA1B SRP14 OGFOD3 SNX6 MAMDC2 LRRFIP2 FAAP20 LSM7 AFG3L2 CLEC3B BTG3 JUND NBL1 P4HB DEK SPTAN1 EIF3E AKAP9 DYNLT1 SF3B5 HSPE1 GAPDH IGFBP6 NCBP2AS2 BST2 PHACTR2 CALM2 ANP32B MPZL1 RAB18 KAT8 NOP53 OAZ1 FOS RNF187 DPYSL3 HMGN1 EIF2AK1 RABAC1 GNB2 MEF2A LAMA2 FNBP4 ATP6V1F IER2 SPON1 GADD45A POLR2K MCUB HINT2 PRELID1 IL32 ARL5A S100A11 MT1E PXMP2 CYSTM1 UBE2D2 SUDS3 ZNF511 RNF149 EFEMP2 NPTX2 NT5C APOD SULF1 FAP SLC25A5 KRAS ABCA8 LUM GREM1 ANTKMT COL23A1 HAS2 PSMA6 ARLN FOSB APOE BPGM NNMT PNPLA2 SNRPG RAPH1 WASF2 UQCRH BRI3 COL6A5 STEAP2 EPN1 ARHGAP10 RSL24D1 GTF3A SKP1 CHPF HYI SHISA4 RNF24 PLAC9 EIF5A ARPC5 CCN2 FILIP1L DAP EIF4EBP2 TIMM13 HTRA1 SGK1 SH3D19 ESD ATP6AP1 SERF2 CFL1 TNFAIP3 PPIB SHARPIN ANK2 NKD2 ANKRD28 IL11RA CDK16 RNF115 ATOX1 PSMD7 PTK7 SEC11A RCN1 NT5E HMG20B SYNE1 HGSNAT KDELR2 POLR2A SOCS3 CSRNP1 TPI1 NIPSNAP2 ALDH2 NOL7 CRYBG3 CAPN2 C12orf75 NREP PLAGL1 TNXB CYB5R3 PRDX1 MZT2B MXRA8 ABHD14A UGP2 XBP1 SPCS2 SERP1 SNRNP200 HSPH1 CALML5 TUSC3 RNF11 CAST PPP3CC ADIPOR1 HSP90AA1 CPNE3 CDC50A THSD4 HINT1 UBC PTMS OSTC COPS8 CCDC80 CAPRIN1 CFAP410 LAMTOR5 NICOL1 RRAGA PIM3 LGALS1 ID3 NFE2L2 MORF4L1 AOX1 TPST1 RIC1 SOD1 BRWD1 MCL1 CISD3 TXNIP TPM3 REXO2 USP48 NMB HSF1 EIF3K COMP IGFBP5 PEMT PAXX ATF3 GADD45GIP1 ZFP36L2 CD47 PODN HAGH DDX5 PFN1 POLR2L UBE2E3 NCOR1 SDCBP MOXD1 ATP5PF CCN5 CCN4 ITIH5 OLFM1 FHL1 RHOBTB3 GSN SPCS1 YWHAQ OLFML3 SMCHD1 TMEM263 RAB5IF SMAP1 MARCKS ATP6V1G1 TFG SEMA3D BAG1 HNRNPUL1 FTH1 FAM20A MXRA5 BCL3 IER3 RAB11FIP2 HNRNPAB SRI EMD SPRR1B ADH1B SPTSSA EMP1 MT2A NAXE GRB2 CUTA PLSCR1 SELENOP COX6A1 RAB32 NME4 POLR2F MIMS2 GFER EIF2AK4 APP DPP7 NAMPT HCFC1R1 EIF4A1 VPS4A MRPL13 ACTR3 PREX2 CYB5A DAD1 MRPL41 PDIA3 RNASEK AFF4 EIF4A3 HSPB6 SAR1B ENY2 LPAR1 SEPTIN7 CEBPD MAGOH ADAM33 COX8A DESI2 RASD1 PSMB2 TWIST2 PITHD1 STUB1 LAMP1 IFITM2 PMP22 NDUFB9 CEBPB LAMC3 TMEM59 GSTP1 SOCS1 DKK2 ARMC10 UBB CD9 FEZ1 IFI30 ANKRD12 COTL1 GLDN CNTN1 FADS1 AKR7A2 COX7A2 MT1X SUGCT GOLT1B HOXC6 ADAR TOMM22 IFI16 LY6E LTBP3 SUMO2 NDUFC2 SRRM2 RAB31 KLF2 RCN3 MRPS21 TRAPPC5 MIF SLC66A3 LRP1 TMEM52 PSMB3 C1orf198 CST3 S100A10 PYURF CXCL1 TMX4 SRSF3 PRRX1 COL6A3 FBLN7 SERPINE2 S100A4 CILP HSPA1A ATP1A1 TTC39C MAP1LC3B GRINA RAB4A CMTM3 SOX4 PMEPA1 CFAP97 ELN ATP5F1D SSR4 MAP1LC3A NHP2 NUMA1 CCN1 ELOC TRAP1 SORBS3

Column: 41467_2024_46540_MOESM7_ESM.xlsx-FB3-gene_2
Genes (334): PGLS DYNLL1 MT2A CTSH CA12 TNC RAB5IF PLXDC1 GRAMD1A MZT2A TMEM160 COL21A1 YWHAH COL6A6 CYBA ACADVL LTBP2 ANGPTL4 MMP19 DPT CD47 JUNB CLTB YBX1 MMP23B MPG APCDD1 LUM MYLIP WIPI1 COL5A3 JUND HSPA1B CFH RANBP1 IER2 REEP3 APOE PRRX2 ACKR4 C1R SQSTM1 PTOV1 EPN1 STEAP4 COL6A3 SRPX FTH1 DKK3 CXCL2 TYMP FOSB EFEMP2 ARF5 MRPL41 PDIA3 TNFRSF6B KTN1 MASP1 SDF2L1 SEPTIN7 HSP90AA1 SRRM2 ATP5F1D SRP14 AEBP1 F10 MFGE8 NFATC4 COL23A1 C15orf61 PRSS23 CDH13 HSPA8 SERP1 RCN1 RNF130 CXCL12 PLEC SNX9 IER3 YWHAZ MBNL1 FAAP20 SERPINE2 JTB H2AZ2 RCN2 AGPAT2 ARL6IP5 ACTB COL18A1 RELB PTMS GNPTG C1QTNF1 NOP53 FKBP10 GNB2 MPST ACTG1 CTSF MORF4L1 IGFBP2 TRIR CDIPT HLA-DRB5 FGFR1 LPL KLF2 NR4A1 PHLDA1 COX5A SYPL1 NDUFAF8 LMNA FBLN1 LOX STUB1 ZFP36L2 AXL ANTKMT COX5B PNPLA2 FAM174C GADD45GIP1 CIMAP1B CRISPLD2 COL6A2 GAS7 LTBP1 SKP1 FAM20A TGFBR2 SFRP2 IGFBP7 ZNF503 LARP6 AKR7A2 CYC1 ANXA1 SLC25A1 KLF4 PAPPA CDKN1A NT5C FHL1 AHR MZT2B SPATS2L RERG CREG1 BAX ANPEP CTSZ OSR1 BMP1 SEC11A C12orf75 SPARCL1 B2M PLPP3 P4HB EMP3 CRABP1 H3-3B HTRA3 HSPA1A PTGS1 MXRA8 SOCS3 CXCL14 CXCL1 BGN CFD PRDX1 THBD CLEC3B KDELR2 COL4A1 BACE2 FN1 EVA1B HSP90AB1 CERCAM CTSC FAM50A BAG1 CHST11 MYO1B NUCLEOLIN POSTN CEBPD TRAPPC5 RNF145 ITM2B ANXA11 MGST3 CST3 NBL1 TCIM RSPO4 SF3B2 HMGB1 PFN1 GUK1 CCL2 HNRNPA2B1 VKORC1 PRELID1 GRINA SHARPIN CKAP4 NR4A2 GLUD1 SNX3 MFAP2 FCMR GAS6 IL1R1 CTHRC1 GADD45A ATP6V0C NPTX2 PTGS2 RAC1 SDCBP PDLIM4 C1orf122 HMGN1 SCARF2 MRC2 CCDC85B UQCRFS1 CLEC2A CD9 COL6A1 GCSH CISD3 LAMB1 ARGLU1 BRI3 MLEC F2R DKK2 DNAJC1 CD248 PTK7 FADS1 MT1X PDGFRL ITIH5 HYI XBP1 IGFBP6 MTCH1 SRSF9 OLFML2A NICOL1 LTBP3 TMEM165 NFKBIZ CCN5 TNFAIP3 CCDC80 NME4 S100A10 EBPL TWIST2 PLAC9 PLBD2 STEAP1 COL6A5 MAP1LC3B RAB31 PLPP1 WTAP OLFM2 EGR1 DUSP4 WNT5A TUBA1A ADAR DPP7 THBS1 RNF187 ID1 MYO1D IFNGR2 IL15RA CPNE3 CCL8 MEST DLC1 UBC MT1F CEBPB CDC42 HES4 NACA STMN1 CES1 FLNA PDCD2 FDX1 TXNL4A LAMP1 YBX3 NENF CCN1 RASD1 RHOBTB3 ACVRL1 IGFBP4 CD81 COL5A1 CAV1 NFKBIA MCUR1 DUSP1 CRTAP CHCHD10 CXCL3 TXNIP TMEM248 CHPF ABI3BP MYDGF COL12A1 LGALS3 MMP24OS C1QBP CRELD2 HEXB

Column: 41467_2024_46540_MOESM7_ESM.xlsx-FB3-gene_3
Genes (305): PIM3 WWTR1 SOCS3 MOXD1 COL6A3 JUP NAAA FNBP4 DYNLL1 FTH1 SSPN ARF4 SFRP2 CD47 COL5A3 FILIP1L MT2A GADD45GIP1 CRYAB MTCH1 STAT3 CRIP2 CALML3 BNIP3L MYCBP2 THBS1 SSC5D DAD1 OSTC TGFBI CILP REXO2 TPPP3 TMEM208 HMGN1 IFNGR2 DST DKK3 ERAP2 UQCRFS1 ADH1B MYL9 CRYBG3 FAP COL6A6 CSRP2 ANAPC11 POSTN SEMA3D BGN MGST3 LTBP4 TUBA1A MASP1 PPIB CDH13 MFAP4 MGLL PLAC9 IFI30 ITM2B GFRA1 PROS1 ANKRD28 UQCR10 KLF3 EGR1 PLAGL1 PTMS LEPR PMEPA1 THY1 THBS2 STEAP2 TMEM14C S100A4 CD59 CRTAP GUK1 PPP1CC TMEM45A STC2 SYNE1 CYP1B1 CALM2 OSR1 DLC1 IFITM3 BST2 CTSK CCN4 RBM17 CAST HIF1A CLEC11A ABCA8 CLEC3B PRELP AHR HSPE1 SEC61B C11orf96 ALDH2 CD248 JAK1 CEBPD SVEP1 CYBA STMN2 ITIH5 CCN3 TMSB4X F5 CCDC80 F13A1 CCND2 JUN ATP6V0E1 PALLD CALU ATP5F1D SPPL2A CXCL1 INHBB CFD OMD EIF5A TPM4 CD81 MRPL41 MYH10 MAMDC2 RELB NPTX2 AP2S1 PLAAT4 GRINA CXCL12 NFKBIA LGALS3 DPT COL12A1 DDIT4 ANGPTL1 SOX4 NRN1 ATP5MC3 CD74 COL6A1 TMEM176B TXN BTG2 ZFP36L1 DEK CRABP2 IGSF10 SEC61G ZFP36 LGALS1 JUNB PAMR1 ELN OAZ1 NR4A1 COPS8 SLC16A3 TSC22D1 VAMP5 SSR4 WDR83OS NDUFS5 PDGFRL SPTBN1 CYP26B1 SLC39A8 CXCL14 TPI1 GAPDH PYURF CCN2 MAFB LTBP2 AOX1 LRRFIP2 B2M RABAC1 TMEM176A CD9 SGCA PLPP3 TOB1 ALDH3A2 CALML5 AHNAK CUTA NDUFA11 SERPINB5 FKBP11 NDUFAF8 MORF4L2 CPXM1 MIF GLDN EZR EFEMP1 ANPEP UBB GREM2 MYO1D GSTP1 TUBB2A APP EMP3 C1QTNF1 ISCU SLC2A3 IGFBP7 TXNIP OLFML2A CSRNP1 GADD45B DIO2 PODN NFE2L2 ETS2 PRRX1 PGLS BTG3 ASS1 YBX1 EMP1 LAMTOR5 CFH EPHX1 ATOX1 CYC1 MT1F CST3 ZFP36L2 CLDN11 TIMP1 LPL PSME2 SUGCT POMP KLF4 TNFSF10 CTSL IER2 MXRA5 FKBP9 CLU IFITM2 TCF4 PDIA3 COL6A2 SRPX PLPP1 TUSC3 PRDX4 PEMT WNT5A SERF2 CSTA PRDX1 PFN1 PTN VGLL3 CNTN1 TMX4 SPRR1B COL6A5 HEBP1 TNFRSF11B HSP90AA1 ACAP2 RCN3 CIB1 CIAO2B RECK FOS PREX2 SBSN ACTB NDFIP1 LUM RGS16 S100A13 MT1E TNC ANP32B EEA1 DDX5 GNPTG COL5A2 TNXB ATF3 GALNT16 CYP7B1 NFATC4 TNFRSF12A CAV1 CCL2 TMTC2 HNRNPU

Column: 41467_2024_46540_MOESM7_ESM.xlsx-FB4-gene
Genes (510): OLFML3 CYBA KAT6B IL32 APH1A CSF1 UACA SLC6A6 HOXB7 UBXN1 CTSB SEC61G CCL13 SERPING1 F10 SAT1 FNDC3A LMNA SMC5 RNPC3 ZNF385D GPM6B PTCH2 EID1 COL6A1 TNFSF13B KITLG MAFB CXCL1 LGALS3 ID4 GFRA1 TXNDC17 COX4I2 TNFRSF6B RNASEK KPNA2 CCDC146 ANKRD12 FCGRT DUSP1 TNFRSF12A CWF19L2 DDIT4 OST4 SYNPO2 IFRD1 ANAPC11 FBLN1 RAMP2 MITF PDE4D CCL19 PID1 EPC1 ITM2A TCF7L2 ATP5MF NNMT ECM1 DIO2 PIK3R1 PI16 SPTBN1 LRRC59 RBM25 HSPB2 CRYL1 LEPROT TACC1 PLP1 SFRP2 PRPF6 RAN SLC39A14 PSAP MMP2 HLA-B CHD2 TMEM37 AMOTL1 IL34 POMP ABCA6 GRID1 SON PDLIM5 TUBB4B NDUFS5 COL6A2 HLA-C KMT2E SERF2 LAMP1 ELOB CCNG1 APPL1 SUB1 MID1IP1 COX7B DYNC2H1 MAPT AP2S1 FN1 PPA1 PBX1 C11orf96 SESN1 NR3C1 PEBP1 AXIN2 TAGLN2 PCM1 HSP90AA1 TIMP3 TGFBI ENHO CNIH1 CLSTN3 GPX3 CHN1 SMDT1 LDAF1 WSB1 STEAP2 NOP10 NACA ALDH1A1 WASF2 DDIT3 ATP5MC1 MT1F ZEB2 GREM1 IGFBP5 SDF2L1 TIMM8B SRPRB EMX2 CD24 EPS8 C1QTNF1 SOD3 TYMP CDKN1B CLEC11A TNS3 SSPN LSM7 DDAH2 AEBP1 SH3BGRL3 SERPINB4 PKM SERPINB5 HSPA1B SBSN CACNA2D1 FAXDC2 QPRT ZBTB16 FKBP1A OSR1 CCDC80 KIDINS220 IL33 AR ATP5F1E IFITM3 PRSS23 UROD PTMA EMP3 ZRANB2 MFGE8 S100A4 SGCA LRRC17 GREM2 COL6A6 LDB2 AGTR1 CIRBP SOD2 TNFAIP6 MOB3B SRPX PNISR SLC39A8 OLFML1 CACYBP HOXC9 C3 CD34 CKB PRMT2 TSC22D1 BMERB1 ST13 PER1 SRSF3 CES1 BNIP3L HP1BP3 PARD3B GPX4 FKBP11 DKK2 TSC22D3 IFITM2 ADH1B MT1E SEPTIN7 SYBU TMEM43 TCEA3 NICOL1 EIF5 ITM2C FUS MAP1B COL18A1 CLTA PSIP1 SERPINH1 EPAS1 MEDAG EPB41L2 ARL6IP5 DYNLL1 HOXC10 LUM SERPINE1 SVEP1 TCF12 TCF4 SMOC2 PTN IGFBP7 NME2 DIPK1A NTRK2 PLAGL1 FKBP5 CNBP NAMPT CSGALNACT1 ANG TIMP1 SOD1 F13A1 PLSCR4 COX6B1 NPB COL5A2 CRABP2 NUMA1 ZNF608 VSIR LYPD3 CCL21 MAMDC2 COL6A5 BST2 CRYBG3 PLAUR SLC25A5 SNRPG ARPC2 HOXC8 FOSB FAM107A FAU PKN2 PRRX1 CD59 STEAP1 IFI27L2 TNFRSF1A PDGFRA COL6A3 ZNF593 C12orf57 CPQ CFL1 COX8A SOX4 YBX1 CP LHFPL6 ADAMDEC1 MGP TUBA1C HLA-A H4C3 SPRR1B LEPR CTSH HOXA10 IL11RA CC2D2A GGCT FIBIN ID3 OSBPL1A PSD3 SCARA5 TMEM150C CALCRL NR1D1 PLPP1 SYNE1 SVIL TMEM47 ARHGAP10 DSC3 COL4A4 STMN1 PLA2G2A MICOS10 IGFBP4 LAP3 RBX1 PJA2 ARPC1B CLEC3B COL3A1 GSTM4 GSTM5 SCAND1 PDS5B PPIB S100A11 LYPLAL1 TXNIP CADM3 ASB13 PHACTR2 ZNF22 SSR4 HOXC6 TPT1 TBX18 LGALS1 RRBP1 GAS6 NPM1 TNC SP5 REV3L RASL11A IL1R1 IL16 VDAC1 PLPP3 LAMA2 IL4I1 ATP1B3 SLC9A9 TMSB4X PFN1 CALU CST3 NDRG2 AKAP12 LUC7L3 NR4A1 FBLN5 LBH MIF C7 GEM LDHA TMSB10 EIF4H IER2 IGSF10 EIF4A1 CALML5 CDKN1A APBB2 MDK UQCRQ CHRDL1 POLR2L ATXN7L3B PPIA SPTSSA CXCL12 SEC61B KLHDC2 MT1X CGNL1 MYL6 ANKRD29 GLUL PSMA7 STEAP4 ARGLU1 ARF4 ETFDH HINT1 NBPF26 CRISPLD2 BHLHE40 HRCT1 PROS1 NPDC1 SELENOP HMGN3 NRN1 NDUFA6 RGS22 HSPA1A ACTG1 PCOLCE2 FXYD6 RAB13 PCYOX1 ADD1 PAM HIF1A AHNAK FTH1 SGCE TMEM9 DNAJB4 EEF1D CSRP1 MTCH2 NBL1 COL15A1 NOP16 ITIH5 PPFIBP1 ADIRF APOE MT2A FILIP1L PHKG1 TXN RBMS3 GSTM2 TPM1 ZBTB20 APRT SPARCL1 PNN ECHDC2 ABCA10 MATN2 CTSF SRSF5 RGS16 RNASE4 COPS8 USP53 CHL1 DLC1 IGFBP3 S100A10 FKBP9 THY1 SEPTIN10 AAMP PKP2 RBBP7 GNG5 ICAM2 ABCA8 POSTN ATP5MK PAFAH1B1 ARL6IP1 TUBA1B PSMB3 MRPL20 CPXM1 ANGPTL1 TGFBR3 RASD1 TPM4 DSG1 PHLDA2 HLA-E FHL1 FBN1 LIFR PER3 TMEM109 MBNL1 H1-0 SLCO2B1 TLE4 ACTB MAGED2 CALR IGF2 RACK1 FAM13A UQCR11 DCN TSPAN8 EIF1AX P2RY14 GSN ELN ZFAND5 CTSC MFAP4

Column: 41467_2024_46540_MOESM7_ESM.xlsx-FB4-gene_1
Genes (797): SGK1 TGFBI STAT3 HES4 CISD1 ANGPTL1 KRAS ATP6V0E1 NT5C USP22 PNPLA2 PLIN2 MCUB PSMB2 GLDN PLBD2 CPZ CRELD2 DKK3 TMED9 SRPX NHP2 ASS1 MTLN CYP26B1 ANXA11 CALM2 SRP19 GADD45GIP1 H4C3 MORF4L1 ZYX HSPA5 FOS VPS29 RNF11 FTH1 JAK1 LRPPRC TMEM50A SLBP CLIC1 ITGB1 C11orf96 NDRG2 NPDC1 HNRNPF COL1A1 ENC1 SRP14 NAXE UBXN4 CSTB COTL1 PPIA CFL1 MARCKS HOOK3 ADAM15 METTL26 APOC1 STUB1 SVIL PTP4A2 FNBP4 TIMP1 PFN1 RARRES2 AOX1 CEBPD PTGES GRSF1 KLHDC2 HSP90AB1 DCLK1 NICOL1 PPDPF SRI BTG2 SFRP2 SF3B6 MEF2A DNAJB1 NDUFS8 ERGIC3 RHOB MMP24OS AKR1C1 LTBP3 BACE2 PGLS PSMB4 TPI1 EIF6 NOP53 COL6A6 FAAP20 RASD1 CALD1 TIMM13 CXCL14 ZFP36L2 PLSCR1 FAM50A CTSO GAS6 ATP6V0C PDCD2 AFF1 COL5A2 SEC61B EIF4E2 SURF1 TMSB10 AHNAK KITLG SPAG9 CD302 ANP32B SMARCB1 SPARCL1 TUBA1A RHOBTB3 ZFP36 GLT8D2 EBPL HSPA1A CIAO2B S100A6 CNIH1 CSRNP1 NTRK2 CRTAP LMNA PTOV1 CSGALNACT1 FIS1 CST3 LAMP1 NPC2 RNF24 COX8A TSC22D1 GRINA MAP4K5 ICAM1 TNIP2 SERPINH1 PID1 RNF115 ATOX1 PLTP KLF2 VPS4A GFRA1 FEZ1 RNF149 VAT1 MYH9 ANKRD12 ITM2B EMC7 ATP6V0B CD248 ZNF511 PSME2 SRRM2 NDUFA6 SERF2 ZNF385D NAAA LUM YBX1 REEP3 COX5A DESI2 HMG20B TRAPPC5 MAMDC2 RCN3 COL3A1 SPRR1B GAPDH CD9 CCL8 COX7B ARHGAP10 PHB1 CD55 ACAP2 CGNL1 SRSF3 UBE2J2 IFI6 EIF5A TNFRSF6B NR4A1 MYL6 CEBPB LAMB1 SNRPD1 FNTA UBD HEBP1 CACNA2D1 ABCA10 C5orf24 TSPAN4 UBE2E3 HSP90B1 DEPTOR CPNE3 NME4 ATP6V1G1 NDFIP1 EIF4E SERPINE2 H2AZ2 ADH1B CSF1 RAB13 IGFBP5 FILIP1L SUMO2 PDK4 COL6A3 CAPZA2 NUMA1 SORBS3 MYL9 PRRC2B MFAP4 TTC3 C1orf122 TMX4 XBP1 ASPH S100A10 GREM1 CRYBG3 MDH1 HERC2 ATP5MC1 PCED1A TRMT112 SOX4 IFITM2 IL33 DKK2 ZBTB16 CCDC146 CUTA RABAC1 IL15RA CCN1 GPX4 MOB3B CDON COMP MORF4L2 GRB2 RNF7 ARL2 CAV1 HNRNPAB P4HB SPTAN1 PSMA4 CXCL2 SPTSSA UQCC2 NOP10 METTL9 ISCU ATP5MC3 WTAP POSTN DAD1 FBLN1 MRPL51 ANGPTL4 CMTM3 HEXB IER2 LARP6 PRXL2C NBL1 CALM3 TXNIP FGF7 RIC1 EPN1 SNX9 PDLIM3 CTHRC1 SEC11A CAPG NEDD8 TNFAIP2 TNS2 MZT2A STEAP1 SEC61G FKBP5 SMCHD1 CRTC3 RAB5IF PIK3R1 ANPEP EMD CCDC50 SCARB2 RGS16 TRAM1 RBX1 C1QBP MGP STMP1 DNAJC1 FPGS FLNA ADIPOR1 POLR2L PRELID1 PRDX1 ATP5F1D KDELR2 RCN1 CALML5 MAFB DYNLL1 PAXX CRIP2 TNFSF10 RNF187 SUPT4H1 NDUFA11 MICOS10 TMEM263 UBE2D2 TMEM150C IER3IP1 MRGPRF FGL2 SKP1 ATP1A1 CLU RANBP1 SUB1 TNC S100A3 MFAP2 GSTP1 TP53I11 TOMM5 PSMA2 GCSH SHARPIN COX4I1 RRAGA OSTC MXRA5 MGST3 GTF3A COX7A2 SPPL2A COX6B1 EGFR RBM17 SOCS3 UQCRQ LTBR UBE2A HINT1 TRIM47 EFEMP2 AFG3L2 MAP1LC3B MT1M TXNDC17 PHPT1 OSMR VPS28 LAMTOR5 SLCO2B1 PEMT HLA-B SNU13 UBE2N RELB HEBP2 NUB1 RNF181 IL16 SPCS1 SUDS3 UBE2D3 MYL12A DDX5 PFDN5 FSCN1 ARPC1B EIF4A3 ATP6V1F LEPR DYNLT1 AP2S1 SSPN EMP1 ERH TWIST2 SH3BGRL3 ADRA2A RNASEK ADGRE5 DPP7 VIM AP1S2 TOMM40 MAP1LC3A GNB2 ATP5MC2 CCN2 C15orf61 MFGE8 HMGN1 CRYAB ENY2 INPP1 CNIH4 FKBP2 CHCHD10 DDT MTCH1 TMEM165 SBSN COPS8 PSIP1 ATP5F1C IFI16 POLR2A LSM5 SQSTM1 C12orf75 PSMD7 SERPING1 HTRA1 SNRPD2 PALLD CD63 ELAVL1 ARPC4 POLDIP2 PRSS23 MARCKSL1 GSN KTN1 SVEP1 GUK1 GEM NME1 PPP1CC JUND TMSB4X SH3BP5 CREG1 UQCRH ALDOA ADD1 ITM2A ANKRD28 SLC66A3 STRAP CAST GNPTG NFE2L2 HIGD1A CD164 SLC25A1 COPE TIMP2 CTSF TNFAIP3 PLAGL1 IGFBP4 TCF12 CFAP97 OSR1 PMP22 APP PYURF RAN ADAMTS1 CFD MPZL1 CALU H2AZ1 TYMP OSR2 ADAMTS4 PI16 MASP1 CDIPT THY1 LTBP4 PLXDC1 S100A4 TXN ARF5 DPT PITHD1 PLAC9 DAP SH3GLB1 HYI HAS2 TFPI PAIP1 CMPK1 WDR83OS LSM7 ATF3 RFTN1 PIM3 TAX1BP1 LRRC32 NSD3 ARF4 COL18A1 ST3GAL4 LAMTOR4 RAB4A UBC CLTB EFEMP1 BCL3 IL6ST NDUFAF8 IL32 TFDP2 TNFAIP6 DBI TMEM208 NFKBIZ AKR7A2 COL6A1 IRF1 NENF S100A13 SHISA4 LRRFIP1 SRRM1 ZFP36L1 GSTM1 TFG APPL1 HSPA1B PPIB DNM1 CYB5R3 IGFBP3 ARPC5 TVP23B RNF130 JMJD1C MRPL20 ARLN TIPARP MCL1 EMP3 CYB5A C1QTNF1 PODN MT1F TIMP3 SMAP1 COX6A1 TMEM167A LHFPL6 CDH13 LAPTM4A MT2A IGFBP7 ID1 MCUR1 CYC1 EIF3E KAT8 TPST1 CD59 SF3B5 CYBA BRK1 LMAN1 NCBP2AS2 HSP90AA1 EPHX1 IL4I1 CIB1 VAMP5 KLF4 ANXA5 NCOR1 TTC39C CERCAM STEAP4 AQP1 HSBP1 JUN SPTBN1 NAP1L1 SEC13 PHLDA1 SDCBP AK3 LIMA1 ESD B2M FAM174C HSPE1 JUNB TMEM176B TBCA CTSK GPM6B PSMG2 HSPB6 COL6A2 SERP1 PARD3B MT1E LGALS1 FSTL1 SRSF9 OAZ1 PTN TNFSF13B FKBP1A SH3KBP1 PRPF8 ACTR3 HSF1 PTPRS CXCL3 MMP23B SRSF4 TMED2 ARL6IP5 CCNL2 ARL5A ANAPC11 COL1A2 MRPL41 EIF2AK4 RAB32 NOL7 JTB HSPH1 PSMA1 HLA-DRB5 HIGD2A AKIRIN1 MYO1B UQCRFS1 LY6E NAMPT MYL12B NFKBIA CXCL12 TNFRSF1A HNRNPC MYDGF DEK CTSL SYNE1 EGR1 RAC1 CPXM1 BTG3 ACADVL SSR4 CD47 FOSB CIMAP1B TAGLN2 RDH14 SNX3 FDX1 ABCA8 MRPL36 CRABP2 BAG1 SIGMAR1 UBE2D1 ARL6IP4 TSC22D3 IFI30 SPARC PPP1R15A KLF3 HOOK2 TUSC3 OLFM1 GALNT16 LSP1 HSPD1 ZFAND5 ETHE1 TUBA1C TMEM59 TAX1BP3 TMBIM4 UBA52 PTGER3 TMEM160 RAB18 CCDC80 NOVA1 MRPS21 HMGB1 DDR2 SOD1 NDUFA13 NIPSNAP2 RSL24D1 PCBP2 RCN2 KIF2A IER3 PROS1 FHL1 CCDC85B NDUFB9 GAS7 CYP27A1 IFNGR2 SYPL1 UBB EIF3K ITIH5 LRRFIP2 MZT2B PTMS SELENOP TBX18 CAPN2 PPM1G CCL26 CYP7B1 POMP GLUD1 OLFML3 MRPS34 MPST NDUFS5 NNMT PSMB3 ELOC LDHA EIF3M COL6A5 SPCS2 ARFGAP3 REXO2 S100A11 ALDH2 LAMA2 YWHAH AGPAT2 HIF1A POLR2F SSU72 ABCA6 IFITM3 SPRY1 LGALS3 NDUFC2 NR3C1 DCN MRPS26 ABHD14A IL11RA ETS2 ZNF580 EEA1 TSPAN3 UXT IL13RA1 CXCL1 PPL PDIA3 MIF C7 ACAA1 SARAF PAX3 FKBP9

Column: 41467_2024_46540_MOESM7_ESM.xlsx-FB4-gene_2
Genes (269): SRPX BST2 PSAP SQSTM1 MFGE8 MYDGF ATP5F1D CYB5R3 DNAJB1 YWHAZ ZNF703 VKORC1 ISCU PLEKHH2 STEAP4 LARP6 H3-3B APOD GLUL NOP53 GNPTG TRIR PI16 NICOL1 NFKBIA CYC1 SERP1 MMP24OS CTSZ BRI3 IGFBP6 XBP1 FAAP20 PLAC9 COX5A FGFR1 FOSB NR4A1 ABCA10 MTCH1 COL4A4 RDH5 MZT2B JUNB JUND NAV1 ARL6IP5 FBLN1 BGN RAB5IF CHCHD10 SOCS1 CXCL3 SFRP2 TNFRSF6B CCDC85B TNFAIP6 DKK2 ANTKMT CDKN1A BEX3 IL33 OLFML2A EFEMP2 GLUD1 MCUR1 ACTB CEBPD CHST11 LMNA CAVIN3 RAC1 PLA2G2A MMP23B LUM PCBP1 WTAP NFATC4 ANXA1 STEAP2 HES4 IL15RA CRTAP CYBA CEBPB TRIM47 F13A1 HNRNPA2B1 MGST1 PLBD2 LRP1 HTRA1 CRLF1 FYN MARCKSL1 SOX4 ACTG1 PGLS HSPA8 PNPLA2 RELB HSP90AB1 HLA-C CXCL14 TXNIP ZNF385D NTRK2 SLC39A8 COL18A1 HLA-A ZFP36L2 ANPEP CFD PDE4D CPXM1 TIMP2 GLIS3 IGF1 B2M STEAP1 KTN1 PTGDS TSPAN3 CST3 ITM2B EBPL GNB2 APOE MLEC HSPA1B FAM110B SHARPIN AEBP1 PTMS KLF2 CXCL2 VSTM4 HSPA1A OLFM2 KHDRBS3 KLF4 CSRNP1 UBC CLTB PRELID1 MZT2A PFN1 PNRC1 EVA1B FDX1 DPP7 ID3 NME4 CRELD2 SRP14 NFKBIZ MYO1D CYGB TRAPPC5 PPL FTH1 CD47 IL32 GAS6 INAFM1 RHOBTB3 IGFBP4 TNXB TWIST2 CCL13 CD248 TMEM165 PRR16 LTBP3 GSN MSRB2 NENF FNTA CIMAP1B SOD3 MRC2 PIM1 EGR1 CCDC80 FHL1 ACVRL1 CCN5 HTRA3 CD24 CTSF FAM174C C11orf96 CFH MAP1LC3A GADD45GIP1 POSTN SNX3 MEDAG YWHAH NDUFAF8 CXCL1 DPT HMGB1 SNX9 CILP SEPTIN7 SRSF9 UQCRFS1 PTMA TWIST1 CCL26 GUK1 RNF145 YBX3 SPARCL1 CISH UBB GPM6B RNF130 GRINA APOC1 COL4A3 NT5C CD74 COL6A2 HYI PODN LDB2 SOCS3 GSTM1 CDIPT CD81 MMP2 CD9 TIMP3 COL6A5 MRPL41 CXCL12 C1QTNF1 C1orf122 COL6A3 HLA-DRB5 MT2A PTOV1 C1R TYMP TGFBR2 IGFBP3 ACADVL HSPB6 NFIL3 ARF5 CCL19 COL6A1 STUB1 CERCAM COL6A6 TGFBI C1QBP CTHRC1 IER3 RCN1 KDELR2 NUCLEOLIN IFNGR2 HSP90AA1 MME YBX1 EGFR

Column: 41467_2024_46540_MOESM7_ESM.xlsx-FB4-gene_3
Genes (209): HSPB2 P4HB SCARA5 S100A6 TMEM50A SDCBP ATF3 FHL1 SERPINB5 GCSH LGALS1 APP FOS PPP1R15A CLU TXN COL18A1 NFATC4 EIF5A ACAP2 PPIB EZR JUNB CD9 CCL26 RABAC1 RASL11A POMP HTRA3 PROS1 COL14A1 IGFBP7 PRELID1 ITIH5 CYP1B1 ANAPC11 LIPA PLPP3 TGFBI ZFP36 WDR83OS TIMP2 CTSL TRIM29 MMP2 IFITM2 EIF3E SOD3 STAT3 KLF3 TNFAIP6 ANGPTL4 TIMP1 PDIA3 NDUFA11 FXYD1 HSPA8 PIM3 GPM6B COL6A5 PHLDA1 GSN IFITM3 TNC CFD S100A4 IGF1 ANGPTL1 HSPB6 SSR4 CD24 EMP3 DDR2 DPT ITM2B DDX5 CAV1 TFPI TP53I11 FGL2 COX5A EEF2 TMEM176B UBB COL6A2 STEAP1 LRRFIP2 BGN C1QBP CST3 CCL19 REXO2 UBA52 MASP1 VIM PFDN5 PPP1CC CRIP2 ZFP36L1 MT1E TPM4 LGALS3 TMSB4X AKIRIN1 NDUFC2 COL6A3 COL6A1 CYB5A PFN1 FOSB GPX4 IGFBP6 LAMTOR5 UXT ZFP36L2 PPM1G TNFRSF6B PDGFRB PRRX1 APCDD1 PTGDS APOD PRELP SPRR1B PLEKHH2 ARF4 FTL SOD1 CCN5 CXCL2 FILIP1L CCL13 GTF3A CSTA HMGN1 STEAP4 NFKBIA CALML5 SERPINE2 SERF2 CCN1 DDIT4 C1R MGST3 FTH1 CD74 CLEC11A POSTN SBSN ICAM2 PNRC1 ANP32B MGST1 DAD1 ACTG1 CD81 C1QTNF1 ATP5F1D ATP6V0E1 COL6A6 COPS8 COL4A4 CYBA CTSK S100A10 C1orf122 CYP7B1 ACTB RARRES2 MT1F MYL9 CISH RNASE4 SLC39A8 HPGD CAVIN3 CYC1 NFE2L2 CUTA S100A13 ABCA8 BTG2 FGF7 B2M ANPEP CAST GADD45GIP1 JUN EGR1 CD59 CALML3 GEM SLC2A3 ESD VAMP5 IL33 AHNAK FIS1 APOE NUCLEOLIN F10 STMN2 TUBB MFAP2 CRYAB ITGB5 LAPTM4A IER2 TMEM176A

Column: 41467_2024_46540_MOESM7_ESM.xlsx-FB5-gene
Genes (330): CTSK CRIP1 MYH10 SETD5 CALML5 PMEPA1 MCC IFITM1 C1QTNF6 CCND2 SPATS2L CD109 TLN1 NREP SUGP2 PDLIM5 ADAMTS9 COL1A1 RALA ADD1 TPT1 IFI6 MDK HSPH1 ATXN7L3B PLS3 S100A11 PNRC1 DUSP1 IFITM2 MAGED2 MAGED1 THBS4 MTSS1 LOXL2 CST3 GNL3 TTC3 S100A10 F2RL2 APOE EDNRA OLFML2B P4HA1 TNN MRPS6 SSR3 VGLL4 ELN PFKL CREB3L1 MEGF6 SEC61A1 TRIL DOCK7 KLHDC2 SDC2 ZBTB16 FSCN1 CERCAM ZNF521 GLYR1 CDKN1C GADD45B COL3A1 CREG1 MARCKSL1 PDGFRB SERPINB4 OSBPL9 RCN1 SLC7A2 TIMP2 LMNA ABI3BP COL16A1 TMEM222 FZD2 MICAL2 HSPA5 CADM1 HEXB AHNAK2 BSG SPIDR PYCR1 OLFML3 PTMA SFRP2 TMEM119 VIM PCSK1N PHLDB2 ZFP36L1 SOCS3 ARAP1 GPX8 HOXA10 PLOD1 PNN EGFLAM SMC1A SBSN BHLHE41 UNC5B COL18A1 ADAM12 CAPZB VPS13C IFIT3 LDB2 ARHGAP42 NR4A2 CDKN1A JUN SH3PXD2A VIPR2 FOS LAMC1 PEAK1 SMARCAD1 HOXC9 CSRP1 MFAP2 GNAI2 HOXC8 PCDHGC3 CSRP2 ZFP36 LRRC15 DENND2B AXIN2 RNPC3 FIBIN LAMP5 TBX3 ATRN SCARA3 HTRA1 DYNLL1 TRO QPCT MRAS RIMKLB TLN2 ITGB5 TIMP1 FRZB MXRA8 SLC5A3 SPRR1B SOX4 COL5A2 COL27A1 CD46 DARS1 LDHA PPIB MAFB NCOR2 VCAN TUBA1A CMTM3 SH3BGRL3 DSC3 GANAB RCN3 HP1BP3 APCDD1 GOLGB1 MAML2 RCN2 IP6K2 EIF1 CTHRC1 TTC14 EML4 LUM LIX1L ZNF280D FOSB TMSB4X CDC50A NRP2 FARP1 EPM2AIP1 CHSY1 ANO6 SGCD PPIA SULF2 FCGRT FKBP9 CALD1 MT2A ABHD2 CLN5 MAGEH1 CHPF EGR1 MMP2 ASPH LAMP1 BTG2 MRC2 PRRX1 KIDINS220 SH3PXD2B VAT1 ADAMTS6 NUAK1 CPXM1 COL1A2 POFUT1 TAF7 PRKDC NFKBIA NBPF26 SEC24D CFD TCF4 SMYD3 TGFBI ZRANB2 CD276 SPOCK1 ACTN1 HOXB7 KDELR2 INHBA NBL1 ANTXR1 FN1 ARHGAP1 ASPN MYH9 COL10A1 ANGPTL2 SCARB2 F13A1 LPAR1 FLNA COL7A1 PRRC2B P4HA2 PXDN SERF2 ROBO2 MMP11 ITGAV MITF EMILIN1 NBPF1 UFL1 EHD2 GJA1 LRRN3 LMO7 ZNF469 COL5A3 TGFB1I1 MMP14 PLA2R1 SEC23A TXNIP EXOC7 TNS1 ATG14 ERLIN2 XAF1 NR1D1 POSTN ZFP36L2 TMED9 KLF4 FAP FKBP10 RPN2 JUNB CCN4 PDLIM7 COL8A1 NNMT LRRC17 PSAP VCL TSPAN13 SYTL2 EDIL3 PPFIBP1 PLXND1 CD82 FOXP1 FZD1 GPX7 COL6A3 MEST TMEM9 COL5A1 TTC17 GOLM1 ITGB1 GPNMB RAB32 BABAM2 RRBP1 GPC1 DMAC2L DYNC1H1 PLEKHO1 MATN2 SDC1 GALNT5 LOXL1 HOXC10 STMN2 THBS2 PTK7 IER2 DSG1 IFITM3 SEMA5A HOXC6 FUCA2 HMCN1 SPARC STARD13 MYLK BMP1 NR4A1

Column: 41467_2024_46540_MOESM7_ESM.xlsx-FB5-gene_1
Genes (491): USP14 MRPL41 JAK1 PLXDC1 CAST FKBP9 TNC ANKLE2 AHNAK2 GFRA1 PGLS PFDN5 CFD UQCRFS1 ACTN1 MIMS2 JUN PITHD1 ASAP1 MPG EIF2AK4 MYO1B SPG7 KLHDC2 NICOL1 HEBP1 ELAVL1 DPEP1 GPC1 PFN1 IDH2 TMEM123 RNF130 ZFAND5 PTMS GLUD1 ANO6 FBXO17 YBX1 MAP1LC3A RASD1 P4HB COX5A C12orf75 VPS26B TMSB10 METTL9 FXYD5 MICU2 PPM1G PIK3R1 HP1BP3 DAZAP2 RNF145 RAMP2 ARMC10 CMPK1 CHPF METTL26 SMCHD1 CCNL1 CD34 APOL4 PSIP1 EGR1 IFITM3 CRYL1 KITLG SMAD1 DPP7 KLF9 SRPX TNFAIP3 ANXA11 HTRA1 PPP1R15A IGF2 RNF24 ISCU SLIT3 AP1S2 TXN NDFIP1 CDIPT DCN CCN1 FILIP1L CALR UBE2Q2 RGCC CCNI GNB2 ZNF503 MZT2A NOL7 STUB1 DESI2 NME4 HYI DUSP1 PRELID1 MTCH1 TARS3 FDX1 MARCHF5 SOCS1 PRSS23 CTNNBIP1 CD9 FSCN1 NFKBIA SCARB2 MGP FAM174C EBPL TOMM40 JTB MXRA5 COL4A1 TAC1 TBX15 RFTN1 CRIP1 MMP23B FUCA2 LMNA LAMP1 KLF4 TMEM263 PTPRS GTF2E2 APPL1 CD55 NCOR1 UBE2D1 ARL6IP4 SSRP1 RCN1 HSPB6 RNASEK CPXM1 ATP6V0C HTRA3 PHF20L1 DYNC1H1 SH3BP5 CCDC80 EPN2 POLDIP2 NPDC1 ASPH ANXA2 CXCL14 PYURF EFEMP2 RHOBTB3 WTAP AGPAT2 WDR83OS TMEM47 EIF5A WIPI2 RANBP1 ARHGAP10 AKR7A2 PID1 SPAG9 EMD KDELR2 HSPA1B BAG3 CREG1 ACAA1 HINT2 MARCKSL1 TMX4 TWIST2 NSD3 SFRP2 MZT2B PTCH1 VPS4A CD99 TUBB2A MLEC S100A13 MAP1LC3B PLAC9 IFITM2 C2 FHL1 EPN1 ZYX ADAMTS5 CST3 CXCL12 RIC1 CXCL1 FTH1 SORBS3 YBX3 IGFBP5 MPST ACAP2 OLFM1 UBE2E3 HSPA1A PCBP2 NDUFAF8 CERCAM BAG1 KRAS LTBR COLEC12 C15orf61 MFAP2 SMAP1 ADAM15 RDH14 IGFBP2 RHEB HMGN1 DNAJC1 CALM2 GTF3A APOE KLC1 TRAPPC5 CRELD2 FERMT2 B2M TFG CREB3L1 CLEC3B EEF1D SERP1 UBB SMARCB1 PPP1CC CSRNP1 OSBPL8 UBE2J2 ZFP36L2 FBLN1 ACADVL OSR2 TMEM176A TMEM165 PPDPF TPM4 MCUB RAB5IF ITIH5 MME CLTB LARP6 OGFOD3 MAP3K8 SPTBN1 CCDC85B GLT8D1 LGMN TUBA1B GUK1 JUNB ATP5F1D LAPTM4A PCBP1 CYB5R3 PPIA LRRFIP2 VCP NENF GAS6 FAM50A NAXE CFAP410 NT5C ATF3 PLBD2 TMED4 SH3GL1 PIM1 RBM17 DKK3 CYC1 EFEMP1 PODN PTGER3 RAB4A ABHD14A HOXC6 FAU HSP90AB1 CCND1 PDCD2 GSN PRICKLE1 IFNGR2 TSPAN5 TSPAN3 CTSF MPZL1 RAC1 LGALS1 MGAT1 SIGMAR1 GADD45GIP1 MGST3 YPEL2 CXCL2 CTSO SSU72 REEP3 FBXW11 DEK PAMR1 CEBPD ZBED1 FAM110B LHFPL6 ARL5A SLC25A39 TMEM160 IRF1 CCN2 CD248 ZNF511 KLF3 SERPINE2 MYH9 TPST1 KLF2 PDLIM2 NCBP2AS2 HLA-B ZNF580 IL6ST PARVA PTOV1 MRPS26 SUMO2 PLTP CHCHD10 NEK7 TUSC3 BGN RRAGA HMG20B IGFBP6 MMP24OS SHISA4 ETS2 PAXX BTG3 ENDOD1 TMSB4X NBL1 BIN1 AFF4 CKB JUND BCL7C CEBPB ANP32B AP1M1 H3-3B GRINA H2AZ2 RHOB FLNA HES4 ANTKMT PALLD IER2 RNF149 VGLL3 ZFP36L1 RAB34 EFHD1 CTSZ FAAP20 GCSH DAP TUBA1A NFKBIZ ACVRL1 PI16 UBE2D2 EI24 SURF1 RNF187 FBLN2 CKAP4 CMTM3 MACROH2A1 GSTM1 BACE2 SSPN ZFP36 SNX3 RCN2 YWHAH SLBP SQSTM1 SLC25A11 BCL7B PAK2 PIGX ARF5 SH3PXD2B ITM2B PDIA6 C1QBP VIM NOVA1 ABLIM1 PTPRA LUM PNPLA2 APP MFGE8 ATP1A1 CD47 TGFBR2 C5orf24 SUDS3 IGFBP7 H4C3 COX4I1 EIF4A3 MRPS34 FOS HEXB THRA INAFM1 SH3KBP1 SNX7 HNRNPAB PDIA3 FEZ1 SOCS3 ST3GAL4 RNPEP CAPN2 HSF1 FOSB IER3 KAT8 AHNAK PAIP1 GNPTG SRRM2 RRBP1 HNRNPU IGFBP4 TFDP2 USP48 AFG3L2 LSM14A TRAP1 BTG2 SLC25A1 GAMT SNX9 ANGPTL1 UBA52 ACTB MCUR1 CCDC6 CRTAP SRSF9 SPPL2A RELB C11orf96 CYP7B1 R3HDM4 MYDGF PLAGL1 TTC3 AKIRIN1 HMGB1 NIPSNAP2 KTN1 NR4A1 NFE2L2 RNF115 TIMP3 CDK16 MAP7D1 XBP1

Column: 41467_2024_46540_MOESM7_ESM.xlsx-FB5-gene_2
Genes (216): DCN CAVIN1 SNX3 RAC1 MTCH1 CLEC3B MAP1LC3A SPRY1 RHOB MAF1 PDLIM2 JUN TIMP1 ENTPD1 LAMP1 HMGN3 PPP1R14A IGFBP2 SERPINE2 SLIT3 IFITM2 CXCL2 TMEM176A GPX3 FBLN2 CLTB RAMP2 PRELP LMNA ZFP36 YBX1 HSPA1A ZC3HAV1 ERAP2 CCN1 PIGT TBX15 SOX4 PNRC1 RNF24 GSTM5 BGN IGFBP7 ABHD14A B2M SOD3 F10 ATP5F1D VKORC1 COMT C1R BAG3 CPE APOC1 MFAP2 SNX9 DNAJA1 FBLN5 NTRK2 GGT5 JUNB STMN2 SBDS INAFM1 SRPX SFRP1 FOS MAP1LC3B CAPN2 SQSTM1 PRSS23 SERTAD1 GRN ECM1 PLPP3 BST2 IER3 SEMA3G ANPEP PIM1 EDNRA KDSR TMEM35B ADD3 NTAN1 CCNL1 ZC3H12A BIN1 CAPG RGCC TMEM176B ASPN CDKN1A KLF2 PPL AMD1 NNMT CSRNP1 PHLDA3 GDF10 MAFF SERPING1 HMGB1 CERCAM TMEM47 KLF4 S100A6 ANXA2 GAMT THBS2 EDNRB PAMR1 NR4A1 IL32 GRINA IGF1 MYC IGFBP6 SDF4 APOE NENF SERPINF1 CTSF RNMT PROCR LGALS3BP GFRA1 FXYD1 GSTM1 CHCHD10 LTBP2 NREP LUM CD248 FKBP8 CFD TSPAN8 CD74 SOCS3 PCOLCE EGR1 TRAPPC5 CST3 ITGBL1 GNB2 COL6A3 CXCL14 MMP23B LRP10 SCARA5 DKK3 ICAM1 MFAP5 TIMP3 SORBS3 PIK3R1 CKB HNRNPD EIF4A3 HERPUD1 IER2 CCDC85B XBP1 PFN1 APOD SPON2 HSPA1B HYI DPEP1 FBLN1 ADAM12 GAS6 NFKBIA EFEMP1 PLAC9 COL14A1 BTG1 COL5A2 FGFBP2 CSRP2 MME MFGE8 EFEMP2 CRIP1 CEBPD RBM3 HTRA3 GLUD1 COL3A1 TWIST2 TRIR LARP6 PTMS LSP1 IGFBP4 GNPTG CD55 COL7A1 GSN PPP1R15A ZFP36L2 DUSP1 ITM2B HSPB6 NFKBIZ ERRFI1 FOSB EIF4A2 IRF1 CRTAP MCL1 CYB5R3 CXCL1 IFNGR2 SOD2 NOP53

Column: 41467_2024_46540_MOESM7_ESM.xlsx-FB5-gene_3
Genes (94): PRELP FAP CRABP2 AEBP1 CALML3 GAS6 MYC PLPP3 INHBA MEF2C HLA-B SERPINF1 DPEP1 HTRA3 PFN1 TMEM119 TIMP1 TMEM43 APOD HLA-DRA GSN TMEM35B CYP1B1 TSPAN8 MYLIP MT1X LRRC15 IFITM2 DKK3 NRN1 ZC3HAV1 FCGRT CXCL1 GSTM5 MAFF NR1D1 FOSB SPRR1B CYB5R3 ELN SFRP1 HSPH1 LUM MYL9 MFAP4 ANXA5 IL32 CTSF CAPG COMT ERAP2 TNFSF10 FXYD1 GGT5 ECM1 LRP10 SDF4 FBLN2 CD74 COL6A1 TNN EFEMP1 GSTM1 PCOLCE LAMP1 TIMP3 ANGPTL1 SPON2 PHLDA3 ZBTB16 FBLN1 CERCAM SBSN CALML5 GRN PPL AHNAK IGFBP6 RBM3 ISLR SQSTM1 SOD3 COL14A1 LTBP2 CXCL14 IGF1 VKORC1 HLA-DRB1 HERPUD1 ANPEP NNMT SOX4 IRF1 DNAJA1

Column: 41467_2024_46540_MOESM7_ESM.xlsx-FB6-gene
Genes (131): RNF13 CDKAL1 MIS18BP1 EGR1 FYCO1 TNN U2SURP PLPP1 ENHO SPAG9 ZNF827 NEO1 ITGA11 PTGFR SUN1 NRN1 NF1 GATD3 EIF4H TMSB4X HOXB7 SLC22A16 JUNB DSG1 MXRA5 TLE4 CENPC SMOC2 STAM DYNLL1 IER2 MEF2A SERF2 CCK DKK3 ASPN IFITM3 CDK2 SPOCK1 RIC3 IGFBP5 MATN2 C12orf76 PER1 CHL1 HOXC10 BAG2 CTHRC1 BTD S1PR1 HOXC8 SMARCC1 THBS4 DSC3 MDK COG4 FOS C1S SEMA3D TXNIP CMTM7 PHAX GPC1 CTNNB1 PFN1 NEDD9 GPSM1 COCH CUL5 PRSS35 COL24A1 ZFP36L1 TMSB10 SDC1 TNMD ZNF92 CYP2U1 IFITM2 PCSK1N P4HA1 TRPM3 CAMK2B DIDO1 PI16 SLC29A1 GSTT2B WNK2 P3H2 S100A11 LDHA CYP1B1 ADAMTS6 HPSE2 ELN TSPAN7 PSAP FAF2 RAPGEF3 HTRA1 TIMP3 NTM SMAD1 THBS2 KREMEN1 PPIP5K2 CES1 CD34 NBPF26 LRRC17 MAMDC2 NDNF HLF PLPP5 MEIS2 MFGE8 ARGLU1 DUSP1 MT2A QPCT LIPA NBL1 IFITM1 NNMT TM7SF3 NUBPL CILP SKIL COL8A2 TGFB2 ZFP36 HTR1E
